Source: Rummagene, which extracts columns of genes from supplementary tables. Genes are given as human symbols even where the study used another organism, and not in the table's order.

Genes (9): C9, C2, SUPT20H, C12orf57, C3, C5, C4A, C6, C7
Column: bmjresp-2022-001252.nxml--Carer
Caption: active treatment for MPM. Details of individual participant patients and carers are given in **table 2**  Participant characteristicsC1C2C3C4C5C6C7C8C9C10C11C12C13C14

Paper: PMC9161101
